Paper: PMC7197071
Source: Rummagene, which extracts columns of genes from supplementary tables. Genes are given as human symbols even where the study used another organism, and not in the table's order.

Column: 978-3-030-42266-0_Chapter_13.nxml--Unnamed_0
Caption: are largely comparable, showing a diagonal pattern. Meanwhile, some exceptions are present (see Table **3**)  Gene with large p-value change in rod cellsWilcoxonGNGT1SYNE2TUBA1BUCHL1NTMAHNAK2SNAR-ETJP2
Genes (7): SYNE2 TJP2 GNGT1 TUBA1B UCHL1 AHNAK2 NTM
